Paper: PMC3136693
Gene lists read by software from the paper's tables and supplementary files (Rummagene). Names were converted to human gene symbols, whatever the organism studied; row order is not kept.

Column: 253_2011_Article_3391.nxml--Enzyme_abbreviation
Caption: levels. In animals, fungi, and in prokaryotes belonging to the α-proteobacteria (Ferreira et al. **1**)  BlastP results of S. cerevisiae and E. coli heme and siroheme synthesis proteins against Aspergillus niger CBS 513.88 (taxid: 425011)S. cerevisiaeALASALADPBGD4.00E−45UROSURODCPOPPOFCMet1
Genes (7): ALAD, ALAS1, CPO, HMBS, PPOX, UROD, UROS
